Paper: PMC10891050
Source: Rummagene, which extracts columns of genes from supplementary tables. Genes are given as human symbols even where the study used another organism, and not in the table's order.

Column: 41398_2024_2832_MOESM1_ESM.pdf-43-Target
Genes (5): CNR1 DLG4 DRD2 SNAP25 SYP
